Paper: PMC9837169
Source: Rummagene, which extracts columns of genes from supplementary tables. Genes are given as human symbols even where the study used another organism, and not in the table's order.

Column: 41598_2023_27901_MOESM1_ESM.docx-0-RPS29
Caption: Three constructs from each time point were dissolved in **1**  Supplementary Information
Genes (8): COL10A1 COL1A1 COL6A1 COMP HIF1A POU5F1 RUNX2 SOX9
